Paper: PMC4172382
Source: Rummagene, which extracts columns of genes from supplementary tables. Genes are given as human symbols even where the study used another organism, and not in the table's order.

Column: v1.xml-Table_1-Gene_name
Genes (18): BAD BAK1 BAX BBC3 BCL2 BCL2A1 BCL2L1 BCL2L10 BCL2L11 BCL2L13 BCL2L14 BCL2L2 BID BIK BOK HRK MCL1 PMAIP1
